Paper: PMC11539386
Gene lists read by software from the paper's tables and supplementary files (Rummagene). Names were converted to human gene symbols, whatever the organism studied; row order is not kept.

Column: ijmsv21p2837.nxml-Table_1-Gene
Genes (30): CTSD, ADORA1, COMT, APP, DNMT1, ACTB, APEX1, AKR1B10, ALOX15, AKR1B1, AR, AXL, AKT1, ABCB1, ABCC1, ADORA2A, CCL2, CDK2, ALOX12, AVPR2, CD38, ARG1, CXCR1, AHR, CDK5, ALOX5, ADRB2, ABCG2, ACHE, CYP19A1

Column: ijmsv21p2837.nxml-Table_1-Gene_1
Genes (30): MMP1, EGFR, MAPK1, GSK3B, MMP2, MMP3, DRD4, IGF1R, IFNG, ESR1, MGAM, KDR, JUN, MAPT, MET, IL6, F2, JAK1, ESRRA, MTTP, DPP4, MMP9, MMP12, MMP13, ESR2, HSP90AA1, INSR, KCNH2, MPO, GPR35

Column: ijmsv21p2837.nxml-Table_1-Gene_2
Genes (30): NR1I2, THBD, PLAU, VCAM1, PIK3R1, SRC, PTGS2, SELE, PTK2, SHBG, TTR, NCOA1, PLAT, PTGS1, TF, NOS3, PRKACA, PON1, PARP1, PRKCB, PPARG, MYLK, NQO1, PTK2B, XDH, TNF, PRKCA, PIK3CG, TERT, NOX4

Column: ijmsv21p2837.nxml-Table_2-MNC
Genes (10): ACTB, SRC, AKT1, JUN, TNF, EGFR, ESR1, MMP9, HSP90AA1, IL6

Column: ijmsv21p2837.nxml-Table_2-MCC
Genes (10): SRC, PPARG, MMP9, AKT1, TNF, PTGS2, IL6, EGFR, ACTB, JUN

Column: ijmsv21p2837.nxml-Table_2-Degree
Genes (10): MMP9, HSP90AA1, SRC, TNF, AKT1, CCL2, JUN, EGFR, ESR1, IL6
